Paper: PMC4666397
Source: Rummagene, which extracts columns of genes from supplementary tables. Genes are given as human symbols even where the study used another organism, and not in the table's order.

Column: gkv954.nxml--RayBio
Caption: the development and maintenance of Th2 T-lymphocytes such as interleukin-4 (IL-4) and IL-5 (Table **1**)  The effect of piR30840 on cytokine expression by using a human cytokine antibody arrayTPOVEGFPDGF-BBLeptinBDNFBLCCK beta 8-1EotaxinEotaxin-2Eotaxin-3FGF-4FGF-6FGF-7FGF-9Flt-3 LigandFractalkineGCP-2GDNFHGFIGFBP-1IGFBP-2IGFBP-3IGFBP-4IL-16IP-10LIFLIGHTMCP-4MIFMIP-3-alphaNAP-2NT-3NT-4OsteopontinOsteoprotegerinPARCPIGFTGF-b 2TGF-b 3TIMP-1TIMP-2
Genes (22): IL2, CCL17, CCL2, IL6, IL15, CCL8, LTA, CCL7, CXCL9, CXCL5, IL13, CCL5, KITLG, TNF, IL10, IL7, EGF, IL4, IL5, CCL1, IL3, IFNG

Column: gkv954.nxml--Unnamed_3
Genes (23): FGF7, HGF, FGF4, TNFSF14, NTF3, CXCL10, BDNF, LIF, IGFBP3, VEGFA, FGF6, CXCL13, IGFBP4, IGFBP1, TIMP1, CCL13, PIGF, NTF4, MIF, TPO, CCL20, FGF9, GDNF
